Paper: PMC12642079
Source: Rummagene, which extracts columns of genes from supplementary tables. Genes are given as human symbols even where the study used another organism, and not in the table's order.

Column: v1.xml-Table_1-Gene_symbol
Genes (6): ACLY, HMGCR, GAPDH, FASN, SCD, SREBF2

Column: v1.xml-Table_2-Gene_symbol
Genes (45): LPCAT2, IDI1, DLAT, ACOX3, ACAA1, SLC2A8, SQLE, SLC25A1, FDFT1, DCXR, SLC2A6, TM7SF2, DHCR7, HMGCR, ADIPOR2, GCDH, CRAT, SCD, CYP51A1, ACLY, SLC37A4, FDPS, AGPAT5, EBP, CS, LPGAT1, ACOT7, LIPA, CDIPT, LSS, MVK, KHK, SREBF1, INSIG1, FASN, SLC27A4, LPCAT3, IDH1, FADS2, MSMO1, SREBF2, LDLR, ACACA, MVD, MCAT
